Paper: PMC3141432
Source: Rummagene, which extracts columns of genes from supplementary tables. Genes are given as human symbols even where the study used another organism, and not in the table's order.

Column: 1471-2148-11-173.nxml--Nearest_Gene
Caption: evidence of association among EA (rs2395029 and rs9264942 in the HLA locus; see Table **1**)  List of HLA and non-HLA SNPs from the Fellay et al. [11] 'top hits' among European Americans (EA) and the Pelak et al. [13] 'top hits' among African Americans (AA) examined in this studyHCP5HLA-CZNRD1TRIM40HLA-BNOTCH4STK19, DOM3ZHLA-A, HCG9IRS1DMDDYSFNSL1CARD11None within 1 MbGAS7MAGEC2ARHGAP6MCM8AOAHEVI5LGPC5ZNF659PPP3CCC6orf170ST8SIA5ZNF652
Genes (22): AOAH ARHGAP6 CARD11 DMD DYSF EVI5L GAS7 GPC5 HLA-B HLA-C IRS1 MAGEC2 MCM8 NOTCH4 NSL1 POLR1H PPP3CC ST8SIA5 TBC1D32 TRIM40 ZNF385D ZNF652
